Paper: PMC7086613
Source: Rummagene, which extracts columns of genes from supplementary tables. Genes are given as human symbols even where the study used another organism, and not in the table's order.

Column: 705_2017_Article_3482.nxml--Name
Caption: The pEGFP-C**1**  Sequences of primers used in the studyBVDV326LC3BRGAPDHMx1OAS1IFNA1IFNB1
Genes (5): OAS1, IFNB1, MAP1LC3B, GAPDH, IFNA1
